Source: Rummagene, which extracts columns of genes from supplementary tables. Genes are given as human symbols even where the study used another organism, and not in the table's order.

Genes (24): AKT1 APC ATM BRAF CDKN2A CTNNB1 DNMT3A EGFR FBXW7 FGFR2 GNA11 GNAQ HNF1A HRAS IDH1 KIT KRAS MET NRAS PIK3CA PTEN PTPN11 RB1 TP53
Column: jpm-12-01845.nxml--Gene
Caption: at least one pathogenic/driver mutation detected in the DNA extracted from plasma (Figure 1, **Table 1**)  Aggregated per-gene mutation events across different tumor types showing number of mutation events detected in both tumor DNA and plasma DNA samples versus total count of detected mutations in tumor DNA samplesTP53HNF1ANRASEGFRKRASBRAFMETPIK3CACTNNB1IDH1PTENAPCCDKN2ADNMT3AFGFR2KITRB1AKT1ATMFBXW7GNA11GNAQHRASPTPN11Matched Σ:

Paper: PMC9692455
